Paper: PMC7927818
Source: Rummagene, which extracts columns of genes from supplementary tables. Genes are given as human symbols even where the study used another organism, and not in the table's order.

Column: AAC.01755-20-s0002.xlsx-Supplemental_Table_1-Supplemental_Table_1_List_of_significantly_altered_genes_in_MDMs_differentiated_in_the_presence_of_PrEP_FTC_v_No_Drug_TDF_v_No_Drug_FTC_v_TDF
Caption: Supplemental file 2
Genes (714): A2M, ABHD1, ABHD12, ABR, ACACA, ACAD10, ACP5, ACSM5, ADAMTS10, ADGRG1, ADORA1, ADORA3, ADTRP, AFF1, AFF2, AK5, ALAS1, ALDOC, ALG14, ALG5, ALK, ALPL, ALS2CL, AMDHD2, AMIGO2, ANKRD17, ANKRD34A, ANKS6, ANLN, ANTXR2, APBB1, APOLD1, APPL2, ARHGAP11A, ARHGAP32, ARHGEF3, ARL17A, ARMC9, ARSG, ASB13, ASCL2, ASPM, ATF3, ATP5ME, ATP6AP2, ATP8A1, ATRN, ATXN1, ATXN7, AURKA, AXIN2, BAALC, BCL2L1, BIRC5, BNC2, BUB1, BUB1B, BUB3, BZW2, C1orf54, C20orf204, C2orf72, CABLES1, CABYR, CACFD1, CACNA1E, CACTIN, CAD, CADM4, CALR, CAV2, CC2D1B, CCDC163, CCDC167, CCL2, CCL20, CCL3, CCNA2, CCNB1, CCNB2, CCNF, CCR7, CD2, CD209, CD48, CD5, CD58, CD96, CDC14B, CDC20, CDC42EP1, CDC42EP3, CDK1, CDKN2C, CDKN3, CDNF, CENPA, CENPF, CENPL, CENPU, CENPW, CEP43, CEP55, CFAP141, CFAP184, CFLAR, CHGA, CHPT1, CHST13, CIP2A, CKAP2, CKS1B, CKS2, CLASP1, CLCN4, CMC1, CMYA5, CNGA4, CNRIP1, COL6A1, COL6A2, COPG2, COPS5, CORO2A, COX5A, COX5B, COX7B, CPLANE1, CRACDL, CRIP1, CRISPLD2, CSNK1A1, CST6, CST7, CTC1, CTSA, CTSK, CUL9, CXCL3, CXCR4, CYB561A3, CYB5R2, CYP2D6, CYP2J2, DAPK1, DCBLD2, DCUN1D3, DDX39B, DEDD2, DEK, DEPDC1B, DHRS13, DHRS4L2, DHX35, DIXDC1, DLEU7, DLGAP5, DNAH10, DNAH6, DNM3, DNMT3B, DNTTIP2, DPP7, DSE, DSTYK, DUSP29, ECD, EGF, EHD1, EMC9, EMP2, ENPP4, EOLA1, EPB41L5, EPHX1, EPOP, ERH, ERLIN2, ESCO2, ETF1, EVI5, EXOSC9, EXPH5, FAAH, FAF1, FAHD1, FAM107B, FAM111A, FAM117A, FAM168A, FAM228A, FAM43A, FANCI, FAR2, FARP1, FBXL22, FCMR, FCN1, FEM1C, FER, FGF11, FGFR1, FILIP1L, FIRRM, FLACC1, FNBP1L, FOLR2, FOXJ3, FOXO3B, FRG1, FRMD4B, FSTL1, FUBP1, FUCA1, FUT1, FUT7, GAA, GAB2, GABARAPL2, GAL3ST4, GALT, GAREM1, GBA1, GBF1, GCHFR, GDPD3, GGA2, GINS1, GLYAT, GNB4, GOLGA8B, GOLGA8R, GON7, GPC1, GPR156, GPR160, GPR176, GPR179, GRAMD4, GRIPAP1, GSTO1, GSTT2B, GTF2B, GTF2E1, GTF2H3, GTF2I, GUCA1B, H1-2, H1-3, H1-4, H1-5, H2AC11, H2AC12, H2AC13, H2AC14, H2AC16, H2AC17, H2AC20, H2AC21, H2AC4, H2AC6, H2AC8, H2AX, H2AZ1, H2BC11, H2BC12, H2BC13, H2BC14, H2BC15, H2BC18, H2BC21, H2BC3, H2BC5, H2BC9, H3C1, H3C10, H3C11, H3C12, H3C15, H3C2, H3C4, H3C7, H3C8, H4C1, H4C12, H4C2, H4C3, H4C4, H4C5, H4C6, H4C8, H4C9, HAS3, HDAC6, HDAC8, HIPK1, HLA-DRB5, HMGB1, HMGB2, HMGB3, HOOK2, HOXA5, HPSE, HRH1, HS3ST2, HSD17B14, HSPA1A, HYAL3, IAH1, ICAM3, IFI30, IFT74, IFT81, IGF1, IL10, INPP1, IQCH, IQCK, ISOC2, ITGB3BP, ITGB8, ITPKA, JAG2, KBTBD2, KCNMA1, KCP, KDELR2, KDM1A, KDM5D, KIF11, KIF15, KIF20A, KIF22, KIF2C, KIF4A, KLF6, KLHDC3, KLHL25, KLHL41, KLHL5, KLKB1, KREMEN1, KSR1, LASP1NB, LBH, LENEP, LGALS2, LILRB5, LMO4, LOC101927180, LOC102724594, LPAR1, LRP3, LRRC3, LRRC74A, LRRC75B, LSM4, LZTS3, MACROD1, MAD2L1, MANSC4, MAP1LC3B, MB21D2, MBNL3, MBOAT1, MCTP1, MCTS2, MED7, MELK, MERTK, MESP2, MFAP3L, MGAT3, MGAT4A, MKI67, MME, MMRN2, MNS1, MOGAT1, MPP4, MPP7, MPZL3, MRO, MROH7, MRPL30, MRPL33, MRPL38, MRPL51, MRPL52, MRPS21, MRPS27, MRRF, MSRB1, MT1E, MTBP, MTFR1, MTHFD2, MTUS2, MYBL1, MYD88, MYO10, MYO1C, N4BP1, NAPEPLD, NBEA, NBEAL1, NCAPG, NCF1, NCOA2, NDC80, NDE1, NDRG1, NDUFA2, NDUFAF2, NDUFB9, NDUFS6, NEK2, NEMP1, NFATC2, NFKB2, NFXL1, NHERF1, NIPAL1, NIPBL, NKPD1, NLRC3, NLRP3, NNAT, NOL10, NOXRED1, NPM2, NR3C2, NR4A2, NRAP, NREP, NRXN2, NUDT2, NUP62CL, NUSAP1, NYAP2, OIP5, OLAH, OPHN1, ORAI2, OXR1, P2RY2, P2RY8, PARPBP, PARVB, PDE7B, PDGFB, PDIA3, PDPK1, PEBP4, PGA5, PHACTR1, PHACTR4, PHF12, PHF13, PHLDB2, PIK3R2, PIP5K1B, PITHD1, PITPNM3, PJA1, PKD2, PKIB, PKMYT1, PKN2, PLAA, PLBD2, PLCD1, PLEK, PLEKHA3, PLEKHG2, PLEKHG5, PMEPA1, PNMA3, POLQ, POLR1H, POLR2G, PORCN, PPFIA4, PRC1, PRELID2, PRICKLE2, PRR5, PRSS22, PRTG, PSMG3, PSTPIP2, PTK7, PTPN13, PTPN7, PTPRM, PVR, QTRT2, RAB3IL1, RAB5C, RABL2B, RACGAP1, RAD52, RALGDS, RANGAP1, RAP1GAP, RASSF4, RASSF5, RBBP7, RBM12, RBM26, RBM42, RCAN1, RCVRN, RFX3, RGPD3, RGS12, RGS6, RHO, RIC3, RMDN1, RNF113A, RNF138, RNF145, RNF166, RNF185, RNF213, RNF38, RPL21, RPL24, RPL26, RPL27, RPL31, RPL34, RPRD2, RPS15A, RPS18, RPS21, RPS27A, RPS29, RPS3, RPS6, RPS6KA4, RPS7, RRP12, RSBN1L, RUFY1, RUMY3, RUSF1, RUVBL1, RWDD2B, RXRB, SAMD13, SAPCD2, SBDS, SCAMP2, SCD, SCN8A, SDR42E1, SELENOT, SEMA4C, SEMA4D, SEMA6B, SEPTIN7, SERINC2, SETD5, SFT2D1, SFXN5, SH2D1B, SHKBP1, SHOX2, SHQ1, SIGLEC12, SIGLEC15, SIPA1L3, SKA3, SKAP2, SLC23A2, SLC25A40, SLC26A11, SLC26A6, SLC29A4, SLC30A4, SLC35B3, SLC36A1, SLC37A2, SLC38A7, SLC39A8, SLC43A2, SLC49A3, SLC4A11, SLC5A3, SLCO2B1, SLIT1, SMAP1, SMARCD3, SMTN, SNX18, SOCS6, SPACA3, SPACA6, SPAG8, SPATA13, SPATA18, SPIN1, SPOCK2, SPTBN1, SRP19, SRSF1, SSBP1, SSRP1, ST8SIA6, STARD13, STARD9, STAT2, STAT3, STK38L, STKLD1, STRA8, STX19, SYTL3, SYVN1, TACC2, TADA3, TAF2, TAFA3, TARS2, TEFM, TET3, TFAM, TGFA, TGFB3, THAP10, THEM6, TM2D2, TMC1, TMED6, TMEM120A, TMEM131L, TMEM140, TMEM150B, TMEM179B, TMEM255A, TMEM63A, TMEM95, TNFAIP3, TNFRSF25, TNNT1, TNS1, TONSL, TOP2A, TPP1, TPX2, TRAF1, TRAPPC13, TRAPPC2, TRIAP1, TRIM3, TRIT1, TSC22D1, TSHZ3, TSNAXIP1, TSPAN15, TTC13, TUBE1, TYRO3, UBAC1, UBASH3A, UBE2C, UBE2D4, UBXN7, UQCRH, USP44, USP50, UTP14A, UTRN, UVRAG, VANGL1, VCL, VCPIP1, VNN1, WARS2, WBP1L, WBP2NL, WWC1, XPC, YARS2, YJU2, ZAP70, ZBED11, ZBTB20, ZBTB4, ZBTB46, ZC3HC1, ZFAND2B, ZFP36, ZFYVE26, ZKSCAN8, ZNF229, ZNF256, ZNF337, ZNF362, ZNF385D, ZNF460, ZNF48, ZNF544, ZNF549, ZNF563, ZNF578, ZNF684, ZNF727, ZNF776, ZNF84, ZNF91, ZSWIM4

Column: AAC.01755-20-s0002.xlsx-Supplemental_Table_1-Unnamed_5
Caption: Supplemental file 2
Genes (634): ABCA13, ABCB11, ABR, ABRACL, ACACA, ACADM, ACBD6, ACY1, ADAMTS10, ADAMTS13, ADAR, ADGRE3, ADNP, ADORA1, ADPRM, AFF1, AHR, AKAP11, AKR7L, ALAS1, ALG14, ALOX5AP, AMOT, ANKRD12, ANKRD17, ANKRD28, ANKRD33B, ANKRD50, ANKRD61, ANKZF1, ANLN, AP3S1, ARHGAP11A, ARHGAP21, ARHGEF11, ARID1A, ARID1B, ARID2, ARL4C, ARMC9, ARSG, ASAP1, ASAP2, ASB9, ASCL2, ASF1B, ATIC, ATP2C2, ATP6V0C, ATXN1, ATXN1L, ATXN2, AURKA, BAG6, BAZ2A, BCAR1, BCAS4, BCDIN3D, BICRA, BLTP1, BLTP3A, BMPR2, BPTF, BRSK2, BTBD6, BUB1, C9orf85, CACTIN, CALR, CAMK1, CAP1, CAV2, CAVIN2, CBARP, CBL, CBLB, CCDC25, CCL3, CCNA2, CCNB1, CCR7, CD2, CD38, CD44, CD5, CDC20, CDC42EP1, CDC42EP2, CDCA4, CDK1, CDK14, CDK2AP1, CDKN2B, CDKN2C, CELF6, CELSR2, CENPL, CENPU, CENPW, CEP126, CEP43, CEP55, CERK, CFAP52, CFAP73, CHAMP1, CHP1, CIBAR1, CIITA, CKS2, CLU, CMTM4, CMYA5, CNGA4, CNKSR3, COX5B, COX6A1, CREBRF, CRIP1, CRISPLD2, CRLS1, CS, CST6, CST7, CT45A1, CTC1, CUL4B, CUL9, CUX1, CXCL2, CXCL3, CXCR4, CYB561A3, CYB5R2, CYP2D7, CYP2J2, DCANP1, DCLK2, DCLK3, DDIAS, DDOST, DEPDC1B, DHRS13, DHX37, DIAPH1, DLGAP5, DLL1, DNAH6, DNAJB11, DNHD1, DOCK4, DOP1B, DPP4, DROSHA, DSTYK, DYNC1H1, ECD, ECHDC2, EDC3, EFHD2, EGLN2, EGR4, EIF1, ELOB, EMD, ENDOU, EP300, EPB41L5, EPG5, EPHX1, EPHX2, ERC1, ESCO2, ESRP2, ETS1, EXO1, EXOSC3, EXOSC7, EXOSC9, FAHD1, FAM111B, FAM117A, FAM120C, FBP1, FBXL22, FBXW10, FBXW11, FCRL3, FLT1, FNBP4, FOLR2, FOXJ2, FOXJ3, FRG1, FSCN1, FSIP1, FYB1, FZD4, G6PD, GAB2, GAL3ST4, GALNTL6, GBF1, GCSH, GINS1, GJA5, GLI3, GOLGA8R, GPR143, GPR161, GPR171, GPR176, GPX8, GRIPAP1, GSTM5, GTSE1, GUCA1B, H1-5, H2AC11, H2AC12, H2AC14, H2AC16, H2AC17, H2AC21, H2AC6, H2AC8, H2AX, H2AZ1, H2BC11, H2BC12, H2BC13, H2BC14, H2BC15, H2BC17, H2BC21, H2BC3, H2BC9, H3C1, H3C2, H3C3, H3C7, H3C8, H4C1, H4C5, H4C8, H4C9, HAS3, HCRT, HDAC9, HDC, HDDC2, HECTD4, HELB, HELZ, HIPK1, HIPK2, HJURP, HLA-DOB, HM13, HOXA5, HS3ST2, HSH2D, HUWE1, HYAL3, HYOU1, IAH1, ICAM2, IFI27L2, IFITM1, IFT74, IHO1, IKZF3, IL32, IL36B, IL7R, INO80D, INTS3, IQCK, IQGAP3, IREB2, ISYNA1, ITGA6, ITGAD, JUN, KANSL2, KCNAB1, KCNMA1, KDELR2, KDM5D, KDM7A, KIAA1614, KIF15, KIF2C, KLHL24, KLHL5, KMT2A, KMT2D, LATS1, LCAT, LCK, LCOR, LMO2, LMO7, LNP1, LONRF1, LRCH3, LRRC37A2, LRRC49, LRRC63, LSM4, LTK, MACC1, MACF1, MAFF, MALSU1, MAML1, MANF, MAP2K2, MAP3K10, MAPKAPK3, MAST2, MAT2A, MAVS, MCOLN2, ME3, MED12, MELK, METTL27, MFSD2A, MGAT4A, MICAL2, MIDEAS, MINK1, MLXIP, MMP2, MOCOS, MOGAT1, MON2, MPP7, MRPL23, MRPL41, MRPL51, MS4A2, MT1E, MTBP, MTFR1, MTMR1, MTMR3, MTSS1, MYNN, MYO10, MYO15A, MYO1C, N4BP1, NAALADL2, NAGPA, NAPSA, NAT10, NAV1, NBEA, NBPF10, NBPF19, NCAPG, NCF1, NDC80, NDUFA12, NDUFB9, NEK2, NFATC2, NHSL1, NIPBL, NKG7, NMUR1, NOP10, NPC1, NPIPA8, NPIPB8, NPR2, NPTXR, NRROS, NWD1, OIP5, OPN3, OR2W3, OSTC, P2RX1, P2RY14, PAIP2B, PAK2, PARVB, PC, PCDHGB5, PCDHGB7, PCLAF, PCP2, PDE4DIP, PDIA6, PFAS, PGBD2, PHACTR1, PHACTR4, PHF12, PHF13, PHF21A, PHPT1, PIP5K1B, PITPNM3, PKIA, PLCH2, PLEKHG3, PLEKHJ1, PLEKHM3, PMAIP1, PNMA8B, POGZ, POLR2A, POMC, PPARGC1B, PRC1, PRDM1, PRF1, PRKACA, PRKAR1B, PRKCZ, PRRC2A, PRRC2C, PSTPIP2, PUM2, PYCARD, R3HDM2, RAB14, RAB3IP, RAB5IF, RABIF, RABL6, RAC3, RACGAP1, RAD50, RAMP1, RAP1GAP, RARRES1, RASSF3, RBBP7, RBM12, RBM12B, RBM26, RBM38, RBM42, RBMX2, RDH16, RGL4, RHO, RNF213, RNGTT, ROBO1, ROGDI, RPN1, RPRD2, RPS6KA1, RREB1, RSBN1L, RTN4R, RUMY3, RUNDC1, RUNX2, SAMD13, SAMD4B, SARDH, SATB2, SCAI, SCN8A, SCYL1, SDF2L1, SDF4, SEC31B, SELENON, SELENOT, SERPINB13, SERPINF1, SETD5, SF3A1, SFT2D1, SGCG, SH2D1B, SIK3, SIRAL2, SLC14A2, SLC22A5, SLC23A2, SLC25A33, SLC25A44, SLC26A7, SLC29A1, SLC35B1, SLC35E4, SLC35G2, SLC36A1, SLC4A11, SLC5A3, SLFN5, SMCR8, SMG1, SNTB2, SNX27, SNX29, SOCS6, SOD2, SON, SPACA6, SPATA18, SPC25, SPDL1, SPOCK2, SPRY2, SPTAN1, SPTY2D1, SRCIN1, SRD5A3, SRGAP1, SRRM2, ST3GAL2, ST8SIA6, STARD9, STAT2, STEAP3, STIL, STRA8, STX18, STX19, SUMO4, SUSD6, SV2C, SYNE1, SYVN1, TANC2, TAS2R20, TBC1D25, TEDC2, TET3, TGM3, THNSL2, TIGIT, TLR10, TMEM131, TMEM138, TMEM14C, TMEM158, TMEM240, TMEM245, TMEM25, TMIGD2, TMOD2, TMOD4, TNFRSF25, TNKS, TOP2A, TPBG, TPD52L1, TPP1, TRANK1, TRAPPC5, TRIAP1, TRIP13, TROAP, TRPM1, TRPV2, TRRAP, TTC39B, UBAP2L, UBASH3B, UBE2C, UBP1, UBR4, UBR5, ULBP1, UQCC5, USF3, USP2, USP9X, UTRN, VAMP4, VAPB, VASP, VCPIP1, VPS13C, VPS29, VPS39, VPS53, WARS2, WASF2, WBP1L, WDFY3, WEE1, WNK1, WWC1, WWTR1, YARS2, YIF1A, YIF1B, YIPF3, YJU2, YLPM1, YY1AP1, ZAP70, ZBTB20, ZBTB37, ZBTB4, ZC3H11A, ZC3H6, ZFP2, ZFP36L2, ZMIZ1, ZMIZ2, ZMYM3, ZNF230, ZNF322, ZNF367, ZNF385A, ZNF391, ZNF397, ZNF44, ZNF441, ZNF460, ZNF462, ZNF510, ZNF565, ZNF576, ZNF578, ZNF592, ZNF611, ZNF785, ZNF808, ZNF84, ZSCAN12

Column: AAC.01755-20-s0002.xlsx-Supplemental_Table_1-Unnamed_10
Caption: Supplemental file 2
Genes (409): A3GALT2, ABCA3, ABCB11, ABHD17A, ACAA1, ACAD9, ADAM20, ADAT2, ADGRG6, ADORA2B, AFF3, ALDH3B1, ALG13, ALKBH5, ALPL, AMDHD1, AMDHD2, AMIGO2, AMPD3, ANKRD2, ANKRD33B, ANKZF1, ANTXR2, APOBEC3A, APOBR, AQP6, AR, ARHGAP5, ARHGEF12, ARL17A, ARL2, ARPC4, ARRDC4, ASAP1, ASIC3, ATP2C2, ATP6V0D1, ATXN7L2, B3GALT6, BAALC, BATF2, BAZ2A, BCO2, BEX4, BICDL1, BICRA, BIRC3, BLTP3A, BTBD6, C16orf46, C1orf54, CADM4, CAPNS1, CBARP, CCDC124, CCKBR, CCL2, CCL7, CCSAP, CD9, CDC42EP2, CDCA7L, CDH5, CDK12, CDK14, CDKN2B, CEP57L1, CFLAR, CHLSN, CHST12, CIMAP3, CNRIP1, COL5A3, COQ3, CORO1B, CORO2A, CPTP, CRB1, CRLS1, CTSF, CTSK, CUL4B, CWC22, CXorf65, CYP2D6, CYRIA, DACT1, DAO, DCLK3, DGKQ, DHCR7, DHX35, DLL1, DNAAF3, DNAH10, DNPH1, DOCK6, DPP4, DTD1, DUSP16, ECH1, EGLN2, EGR4, EIF1, EIF3C, ELK1, ELOB, ELP2, EMP2, ENTPD7, EPHX3, EPOP, EREG, ETS1, ETV2, FAAH, FAM174B, FAM89B, FANK1, FBRSL1, FGF11, FGFRL1, FKTN, FNBP1L, FUT7, FYB1, G6PD, GABARAPL2, GALNT18, GALNTL6, GALT, GARIN1A, GCHFR, GDF15, GNB5, GNG3, GOLGA7B, GPHRB, GPKOW, GPR179, GPX1, GTF2B, GTF2E1, GTF2I, GTPBP6, H4C12, HCRT, HESX1, HNRNPDL, HPDL, HS6ST1, HSH2D, HSPA1A, HSPA2, HVCN1, ICAM2, IL17RE, ING2, INTS3, IQCE, IQCH, ITGB8, ITLN1, JPH4, JUN, KANSL3, KCNH4, KCNRG, KDM6A, KDM7A, KHDRBS1, KIAA2013, KIFC2, KLF6, LAMA3, LAMP5, LCA5, LCAT, LGALS2, LIN52, LNX1, LOC102724594, LRCH3, LRP3, LRRC45, LRRC49, LRRC75B, MAF1, MANF, MAOA, MATCAP2, MAVS, MBOAT1, MCC, MCM5, MDK, ME3, MEAK7, MEGF10, MICAL3, MID2, MME, MPP4, MPST, MRC2, MRPL23, MSRB1, MTMR4, MYBL1, MYO15A, N4BP2L1, NAPSA, NCR3, NDRG1, NDUFAF3, NEXN, NFIC, NIPAL1, NKPD1, NNAT, NOP10, NPIPA7, NPTXR, NR4A2, NRL, NUDT2, NUDT22, NUMBL, OPHN1, OPN3, OR5B21, OSBPL6, OST4, OTOF, OVOL1, P2RX4, P2RY12, PCBD1, PCSK7, PCYT2, PDE7B, PDGFRA, PELI3, PHLDB2, PIAS4, PJA1, PLA2G15, PLA2G4B, PLCD1, PLCL1, PLEKHG5, PMEPA1, PNPLA6, POLR2A, POLR2I, PPARG, PRKCI, PRKCZ, PRMT6, PRR5, PRRT2, PRSS22, PRTG, PSME3, PTPRM, RAB27A, RAB33B, RAB5IF, RABIF, RALGDS, RAMP1, RBBP6, RBM12B, RDH8, REL, RETN, RGS9BP, RHOT1, RNF166, ROGDI, RPH3AL, RPS15A, RPS27A, RPS29, RPS6, RPS6KL1, RPS7, RTN4R, RUFY1, RUNX2, RUSF1, RXRB, SAMD14, SASH3, SATB1, SATB2, SCD, SEC31B, SECISBP2, SEMA3A, SEPSECS, SEPTIN8, SERF1B, SERINC2, SERPINI1, SETD5, SETD9, SFXN5, SH3BP2, SHKBP1, SHOX2, SIGLEC12, SKIC8, SLAMF9, SLC18A2, SLC25A36, SLC25A43, SLC31A2, SLC35H1, SLC38A1, SLC49A3, SLIT1, SMIM29, SPACDR, SPATC1L, SPIN1, SRSF12, SSBP1, ST6GALNAC3, STMN3, SULT1C2, SUMO4, SUPV3L1, SV2C, SYNE1, TAS2R20, TBC1D13, TBCB, TEX264, TFAM, TGFB3, THBD, THEM6, TIMM9, TLX2, TMC1, TMC6, TMED1, TMEM131L, TMEM132A, TMEM156, TMEM158, TMEM182, TMEM240, TMEM245, TMEM35B, TMEM53, TMEM70, TNFAIP3, TNFRSF9, TNNI2, TP53I11, TPBG, TRAF1, TRAPPC5, TRIM3, TRIQK, TRMT5, TRPV2, TSPO, TXLNB, UBAP2L, UBE2D4, UCKL1, UFSP1, ULBP1, USF2, USP2, USP44, VPS39, VSIR, WBP1, WDR33, WWTR1, YBEY, YIF1A, YY1AP1, ZC3H11A, ZCCHC24, ZFP36, ZFP69B, ZNF169, ZNF185, ZNF343, ZNF350, ZNF415, ZNF433, ZNF44, ZNF444, ZNF486, ZNF510, ZNF614, ZNF660, ZNF778, ZNF784, ZNF787, ZNF808, ZNF880, ZSWIM4
